Paper: PMC12422478
Source: Rummagene, which extracts columns of genes from supplementary tables. Genes are given as human symbols even where the study used another organism, and not in the table's order.

Column: ppat.1013464.s007.xlsx-1-Unnamed_1
Genes (50): AGRN ANXA1 ANXA2 ANXA4 ANXA5 ARF6 CD59 COCH COL18A1 CSNK2A1 CYFIP1 DARS1 DKK3 EFNA5 EHD2 EPRS1 FBXO2 GAPDH GOLM1 HMGB1 IGFBP3 IGFBP6 IMPDH2 ITGB1 KRT1 KRT35 LAMA5 LAMB2 LOXL2 MDK MPST MT2A MVP MYDGF NBL1 NRDC PPAT PPM1G PTGES3 RACK1 RALA RAP1B RTN3 RTN4 RUVBL2 SH3BGRL SUCLG2 TGFBI TMSB10 TMSB4X
